Source: Rummagene, which extracts columns of genes from supplementary tables. Genes are given as human symbols even where the study used another organism, and not in the table's order.

Genes (11): PSMA4, PSMA5, PSMB1, PSMB10, PSMB2, PSMB4, PSMB8, PSMB9, PSME1, PSME2, PSME3
Column: biomolecules-12-00442.nxml--Gene
Caption: lymphopenia, more severe hypoxemia and higher concentrations of C-reactive protein and ferritin in plasma (**Table 2**)  Clinical parameters of COVID-19 patients grouped by proteasome subunits expressionLowPSMA4PSMA5PSMB1PSMB2PSMB4PSMB8PSMB9PSMB10PSME1PSME2PSME3

Paper: PMC8946050
